Paper: PMC6095836
Source: Rummagene, which extracts columns of genes from supplementary tables. Genes are given as human symbols even where the study used another organism, and not in the table's order.

Column: 41388_2018_284_MOESM2_ESM.xlsx-Figure_1_Supp_Fig_1-Unnamed_1
Caption: 1e. We found other potential coactivators with enhanced binding to Y537S ERα (Supplementary Figure **1a**)  Supplementary Table 7 for Fig 1 and Supp Fig 1
Genes (2174): BCCIP, SENP6, DEAF1, H4C13, MTDH, NUP214, MBD3, ATF2, RBM3, FYN, PRPF3, KRT6B, BAP1, DEK, USPL1, MED13L, RSL1D1, TCOF1, PSME2, GLIS2, NUP153, KIF23, JMJD1C, GLI4, CNOT2, POLR1G, PSMG1, TEX10, SPEN, ARID2, SF1, PCF11, UBAP2, PIK3CB, ZFHX2, RBBP4, RARG, BACH1, RACK1, EIF4G1, MIER1, MORF4L1, MLH1, MICU2, NELFCD, MTREX, MDH2, PPP6R1, RPRD1B, TUBB6, TUBGCP2, EGR4, UBXN7, MAP3K20, H2AC8, TAF9, ZBTB44, SMARCAL1, TAF1A, EIF4E2, SERBP1, KIF2A, HDAC3, HRNR, H4C5, HMGB2, GTF3C5, DDX6, SEC16A, TLX3, SMAD9, FGFR3, G3BP2, MSL1, RBAK, ATP13A1, PYCR3, XRN1, IRF2BP1, ERCC3, PHF3, MPG, POM121C, MED12L, PHGDH, ELAVL1, FARSA, NAIF1, ST18, TRIM29, CCDC91, LIG4, PIAS1, SLC25A11, SBNO1, ZBTB7A, P4HB, SERPINH1, DDX50, LDLRAP1, ANKRA2, SNRPD2, RING1, IGF2BP2, YWHAG, CDC27, CDK2, KLF10, ERCC1, SET, SH3GL1, MED28, ONECUT1, NRIP1, CCNC, EEF1G, NFATC2IP, DSP, LASP1, NONO, RASAL2, VIRMA, DDX39B, PYCR1, LDHB, TBL3, STOM, GTF2F1, AGFG2, RNASEH1, TTK, PTBP1, IMPDH2, NCAPH2, CSNK1A1, H2AC4, LSM14A, SPTAN1, GTF2H3, TANC2, H2AC13, ACTBL2, ORC4, TIGD2, FOXO3, CCDC62, PARP1, UPF3B, GTSE1, PDIA6, VAMP5, TEAD4, WDHD1, ZNF24, FOXK1, ELMO2, SSBP1, H2BC26, TIGD1, ATRIP, SEC13, MECOM, SPATS2, MSANTD4, RSBN1, MST1, TOE1, MTMR6, TIA1, ZSCAN32, CWC25, HDAC2, COQ8A, GTF3C3, SF3A1, NACA, RPN2, JAK3, H2AC14, TSHZ1, RGPD3, RFC4, CNN2, SEPTIN9, PUM2, CELF1, MBD2, DDX46, NR2F1, WDR3, GTF2H1, CEP131, XRN2, KLF13, GTF2E2, FOXA1, MRGBP, HNRNPDL, KRT6A, FGFR4, YWHAE, TDP1, ALB, XRCC6, FAAP24, RUSC2, RAVER2, SMAD4, CDK1, FUBP3, UBASH3B, CUL3, PRDM10, MCRS1, KLF5, YAF2, SPTY2D1, KIF22, ZNF143, GAR1, CLASP2, ATR, RPL6, EIF3H, H4C8, FANCG, ZNF564, RBMX2, FANCC, MBD3L4, NUDT21, THOC3, MAP2K7, CDK7, PPP6C, PARP2, IFT54, KPNA5, NCOA1, RPL10A, CPSF3, NPM3, AGFG1, PPP1R12A, AKAP8, SNRNP200, KTN1, NUCLEOLIN, ANXA11, GREB1L, PRKAA2, STAT3, SEPTIN5, ZBED1, RACGAP1, MCM6, FAM168A, CDC42EP4, GPATCH4, EHMT1, ZNF281, MAZ, SMCHD1, SAP130, CIAO1, CUL1, TNRC6B, AP1G2, ARFGAP3, SF3B1, LONRF2, PA2G4, RAD54B, RNMT, SLFN11, RAD17, CWF19L1, HMG20B, POLD3, SEPTIN11, IDH3A, MICALL2, USP1, EXOSC4, NFKB2, NIFK, MBD4, MCM3, KRT74, ZNF609, JRK, SKIL, RTCB, ZYX, GTF2E1, SNRNP40, SIX5, CHD9, DNM3, FIP1L1, TMPO, MBD3L3, RBM28, MCM3AP, SNX8, CNOT9, H3C15, ZNF148, C7orf25, MED7, SRRM2, MBD3L5, EYA1, CDK20, UROC1, COIL, MNAT1, PRKAB1, KDM1B, HNRNPL, ALDH3B1, TFDP2, CHAF1A, HIVEP2, HMCES, WASHC5, CCT8, CAPZA2, PPIL2, UTP14C, RPS6KA4, PRPF40A, SFMBT2, HP1BP3, CENPT, KCTD15, TUBA1B, VRK1, CCNT2, CDK11B, ACACA, PPARG, WDR48, THAP11, DHX38, TGFBR3, TPR, KMT2D, IRS2, FGFR2, MED25, PALM2AKAP2, PBX1, DNAJA2, GPR75-ASB3, CCDC171, RAD23A, RTRAF, ECHDC1, FOXC1, H3C3, HNRNPUL1, ZBED6, PPIE, SFN, BEGAIN, G3BP1, DLX3, MRPS23, MCM10, ZNF319, TBX2, NCOA3, NAPEPLD, TRPC1, UFL1, FGFR1, SLX4IP, FANCI, AHNAK, ZNF479, PURA, HNRNPUL2, RBM38, H1-4, YWHAZ, H3C4, ACD, RREB1, LHX2, ZNF500, PBX2, FAM168B, ZKSCAN4, CCT3, HMX3, CASTOR1, EXO1, RDX, WDR43, DNMBP, YBX3, MBNL1, SETD1B, YWHAB, TSPAN10, RBM4B, YKT6, TOP1MT, SNRPN, ERCC2, FANCB, DPH5, E2F1, RFX2, SLFN5, INF2, ZNF691, HNRNPA2B1, HNRNPR, CPSF4, XRCC1, HSP90AB1, LMNA, CWF19L2, SLX4, ELF1, HDAC1, H3-3A, IQGAP1, NR3C1, RLF, TUBB2A, BARD1, HDLBP, CSNK2A3, OAS2, CEP170, MID1IP1, TRRAP, MED6, HEATR1, RPS27A, UBR5, ZNF746, VIM, MBIP, NFE2L1, MDN1, FBL, ZSCAN21, XAB2, KPNA1, CALR, TINF2, ARGLU1, ECT2, FOXO4, USP7, RCOR1, WDR74, KAT5, KIAA0825, SRSF4, TRA2A, ALKBH5, DHX9, NIBAN2, HOXA9, NOL7, KARS1, AKAP8L, LIN54, CANX, ZNF787, HSPA8, DNAJA1, ZNF516, PHF14, MON2, AP2B1, SMARCA2, CTNNAL1, PSRC1, UXS1, ESYT2, TFE3, CDK13, CDK12, PCNA, BCAS2, FOXD2, TOX4, KMT2A, ALDH3B2, BYSL, CSNK2B, API5, CCN6, CBX3, MTBP, PSIP1, SMN1, SREBF2, CNOT10, ILF2, INTS1, GSDME, XPO5, CPSF6, HOXC9, ZKSCAN5, RNF126, EED, SLFN13, BRD9, PHF12, POGZ, LGALS3, HSPA1L, MAPRE1, SUDS3, PRMT5, RAB6A, SND1, GATA6, RBM5, CHD7, ATAD5, PARD3, RBPMS, ARHGAP10, CSNK1E, CTCF, CAPZB, RPS8, RPL15, STK32C, L3MBTL2, EWSR1, SMARCAD1, POLR1B, SRSF8, GEMIN4, ANKRD11, H2BC18, C2orf42, LRRC57, ANKRD17, H3-4, TAF1B, ORC2, PTBP2, MSANTD3-TMEFF1, C3, KDM5A, ADAMTS15, IRF1, BRD7, KRT75, SAP30BP, ATXN10, CHTF8, LSM14B, CNOT1, NBN, GTF3C2, SMAD2, SLC25A4, ZNF318, INO80E, PPHLN1, WNK3, PAXX, KANSL1, PRPF6, YWHAH, DECR1, SIX1, WDR76, H2AC7, RECQL, ZMYM3, KHDC4, TBK1, CD2BP2, TFAP2D, EIF2S2, TASOR, KDM6A, MCM9, JMJD7, MYO3A, CAMK2G, MED23, PDIA3, L3MBTL3, EXOC1, C1orf35, H2BC3, ZBTB11, ISY1-RAB43, IPO8, RUNX1, JUNB, KIAA1586, SMARCA1, TBL1X, NOLC1, PRRC2A, BRIP1, MED4, LRPPRC, AQR, PITX3, LRIF1, TSR3, ZFR, GPKOW, TAOK1, DRAP1, NCOA6, RFC5, HOXD9, SATB2, ZGRF1, FAAP20, RTF1, KDM3B, SRSF1, KATNIP, NR2C1, VAC14, ZC3HAV1, SF3B2, ZNF292, CDC73, ZNF326, UTP14A, NR2F6, NUDC, QRICH1, IRF2, ZSCAN2, ZNF687, DIMT1, FLNA, TARDBP, MGA, TAF9B, ILF3, PCBP1, KRT7, CNOT6L, CCNB1, YEATS4, LRP12, WDR75, NAT10, DYM, SRSF3, ZBTB22, IRF2BPL, BHLHE40, ONECUT2, C14orf93, DHX16, CTBP2, EDC4, RORC, EXOC5, MTOR, AP2A1, CDC7, CASP7, KHDRBS1, KANSL3, BRD4, PHF6, SNW1, INTS4, OTUD6A, H1-0, POT1, HOXA11, CCT6A, FGR, TUBA4A, BUB1, TAF5L, E2F6, ARHGAP1, H2AC15, AP2A2, HCFC1, LAMA4, NSD1, CNP, LYZ, MYC, EIF4A2, CDCA7L, NFE2L2, BAG6, POLB, MKI67, HELLS, MBTD1, PPP1CC, EXOC3, NUMA1, RPL7A, HAUS6, ZNF771, KIAA1958, ZMYM4, CUL4B, EMSY, ZBTB2, HOXA13, THRA, RBM25, MORF4L2, DCLRE1B, INTS9, LDB1, HNRNPH3, RARA, PPIB, REST, H3C12, TAF1D, H4C15, CCT4, GIGYF2, IRAK1, MED15, NFYB, ALX1, TUBA3C, CSNK2A2, ZBED4, BAIAP2L1, ZNF207, MSL2, INTS6, SLC25A5, MAP7D3, GATAD2B, DKC1, MTA1, MED9, USF2, LRRC1, CGGBP1, MELK, NXF1, PRPF8, ZZZ3, H2AJ, SMN2, SENP3, SFPQ, BANP, LRCH3, SLC25A6, CLTC, RPS2, WHR1, LDHA, MEOX2, PPP1R26, THOC1, GSE1, MLKL, ZBTB4, GTF2H4, TAF3, PPP2CB, JMJD7-PLA2G4B, UBA5, KRT17, PICALM, FAM91A1, LUC7L, KRT3, SUMO4, CBX8, NCOA2, ZNF638, CDK8, NUP188, INTS2, CEP44, DDX52, RALYL, NSD3, STRAP, EYA4, NRBP2, ATXN7L2, HNRNPD, H2AC17, MAPK1IP1L, VCP, ZFP64, VPS13C, TUBG1, FOSL2, PRRC2C, FOXJ2, ZBTB7B, RANBP2, ENO1, HEATR5B, LNX2, FOXP4, CWC15, IFI16, MYNN, SAFB2, DNAH9, LIMS1, RBM7, MTA3, ZNF644, ESRRA, SMC2, PPARD, PPP2CA, MUS81, ELP1, H2BC12, DMAP1, HOXA10, KMT2C, ZNF182, CNOT7, SMARCC2, RBBP5, RECQL5, SLU7, CDYL, TRAK1, DUSP11, SIX2, AHSA1, ZBTB14, RBM10, BBX, ZRANB3, BLM, NOL11, CSE1L, KRT4, GCN1, MSH2, EXOSC10, ZHX1, PPARGC1B, HSPA6, METTL3, UFD1, TUBB4A, UHRF1, E2F7, UBA52, MCM2, DDX49, RNF40, TICRR, WTAP, ZNF598, LIN37, TUBB8, RAD18, SUPT3H, NFYA, DDX5, SACM1L, APOL2, COG4, JUN, DNM1L, HOOK2, TOPBP1, NEB, ALYREF, RBM12B, NTHL1, CLIP1, RAB5C, TCEA2, EIF2S1, NSL1, SMC4, DNM1, CACUL1, RCC2, PTBP3, SMARCD2, KIF4A, INTS3, TJP2, ONECUT3, NCOA5, HNRNPH1, MSH6, RNPS1, MED30, RPL21, INTS11, DDX21, TUBA1C, TNPO3, ZNF335, EIF2B4, SON, EYA3, SRSF6, TAF7, H2AC25, PPP6R3, CCDC59, KNOP1, GET4, ZNF48, COG7, RNF213, HEATR5A, BRD3, RBBP8, H3C2, KRT5, ZCRB1, KANK2, RPL14, DDX47, CTR9, FAM120A, SLAIN2, SRRT, WDR18, GTF2H2, SRSF10, COPG2, BRMS1, KPNA3, ZNF579, ASB6, LAS1L, SNRPB, MSANTD3, SYNCRIP, GATA2, CORO1C, RBM45, ORC3, OBI1, H4C14, CDC42EP1, MBD3L2, MEIS2, CENPI, ZNF710, MED16, AKR1A1, UBP1, NUP205, QKI, TET3, GRB10, CPT1A, POLR3E, OCM, H4C6, ANKHD1, ARID4B, KANSL2, TAF5, H3-3B, DNAH14, CNOT11, ZNF572, ZBTB25, CNOT3, SUPT6H, CLSPN, COPA, BPTF, CCZ1, CNOT12, ING3, GPN1, DCAF7, HPS6, TFPT, ALDOC, THRAP3, PRC1, ACTR5, SUB1, RPSA, PRDM15, MFN1, FANCA, GON4L, SMC1A, FLYWCH1, PSMC6, EIF3E, PSMD7, MITF, BTAF1, HMG20A, ABCF1, PDXDC1, KMT2B, AATF, ATF7, DIAPH3, NAMPT, PPP1CA, ASXL1, KDM1A, GNL3L, NIPBL, NR4A1, TAF15, SRP9, DDX3X, DUSP9, DDX23, ANAPC7, RPLP0, H2BC11, POLR1F, CUX2, RFWD3, FLT4, H2AC19, ADNP, HSPD1, GGA2, ASNSD1, DDX24, MED1, HOXB7, CDH19, RPL4, ZEB2, UBE2S, KRT18, VRK3, TELO2, MGAT1, E2F3, HSP90B1, TUBGCP3, AHCTF1, EXOSC9, KRT82, NFIA, SNRPA, HOXC10, CTNNA1, CCT2, WDR87, PBX3, CHTF18, TADA2A, ELF4, H2AC16, PSMA4, RBMS2, IST1, RBPJ, RMI1, CPSF2, KRT85, TAF10, RFC3, ZC3H12B, RPH3AL, CEBPD, HEXIM1, ZBTB3, CHD2, RBM47, CUX1, CDKN2AIP, TAF8, AFF4, RBM26, GNB4, ORC5, RRP1B, TRIP12, RFTN1, PABPC1, CNOT6, ATXN7, MATR3, ARHGAP19, POLR2B, RFXANK, CHAF1B, RAD21, ECI1, DDB2, PFKM, EXOSC3, CKAP5, MIDEAS, EXOC7, GTF3C4, MAP7, HOXB6, PWP2, DUSP12, SALL4, TNPO2, RPRD2, PGK1, BLK, TFRC, KPNA4, DDX56, ZFP62, RPS7, LRRC40, SERPINE3, FBH1, ZIC2, U2SURP, CCDC13, REC8, SRSF2, UBTF, TUBA1A, NAB1, GART, H2BC13, NUP88, NUP155, POLD2, XPNPEP3, BANF1, HNRNPA3, TTC38, MEF2D, TGIF2, ZNF764, ISL1, KLF16, CPS1, MSI2, TBL1Y, ZBTB35, ELAC2, RIC8B, RXRA, WIZ, CCNK, RPL9, XPO1, H2AC6, LUC7L3, ZBTB33, ZBTB39, SMG7, NCAPD2, ATP6V1H, RBMS3, SRSF9, DDX1, RPL13, EXOSC6, SREBF1, DNTTIP1, TERF1, RPL8, ARID5B, BRF2, DCD, H3C13, SRCIN1, PRRC2B, RPL3, POLR3B, H4C4, PCID2, SART1, CORO1B, SP1, UBN2, TUFM, RRN3, H4C11, PARVA, DNAJC9, RRM2, TCF3, ZBTB8A, CCDC120, ORC6, ZBTB46, ANLN, TRIP13, ZIC5, RALY, ATXN1L, CDC6, MRE11, SCAF8, THOC6, HSPA9, NUP85, SHOC2, KRT6C, RPP30, NUP160, NPAS2, SUMO3, ZBTB43, PYCR2, PCBP2, CDK9, GTF2A1, FASTKD4, NOC2L, MTA2, YWHAQ, SUPT20H, DOT1L, TAF6L, MLIP, CHD4, GTF2B, THOC2, H1-5, ZSCAN20, PDS5A, ZNF197, FYRD1, TFAP2C, DDX39A, SNRPA1, NSUN2, FANCD2, PURB, H2AC12, CSNK2A1, TEAD2, TANC1, ELOA, PPP1R10, RNF2, INTS8, DNAH7, ANKRD36C, NAV3, TAF4B, CHP1, NUP133, RBM27, ANKRD36B, CAND1, SRP14, ARFGAP2, SP4, SEMA6A, EIF2S3, DDX17, CCT5, ZSWIM8, ZBED5, MMP23B, RPS3, ZNF276, LZTS1, EP400, ATRX, KRT14, SERPINB6, RAD50, SMARCA5, HMBOX1, H2AC18, ZC3H4, TKT, FRG1, IGF2BP3, TFCP2, ELK1, IHO1, CHERP, KRT9, IGF2BP1, ZC3H13, H3C14, NMNAT3, MEOX1, KRT13, PUF60, TCF12, FERMT2, PKNOX1, MAU2, REL, TPX2, NUP37, CSTF2, CREBBP, SF3A2, PITX1, SRSF7, FBXL19, ERCC4, SLC46A2, SIM2, KHSRP, NFIB, IRF2BP2, BACC1, KCTD21, QSER1, INO80, MED14, IK, ASF1A, FOXK2, LCOR, ACIN1, TRA2B, POM121, PTCD1, SAMD1, PHF21A, DDX31, LIN9, SAP30L, AGTPBP1, NOC4L, EEF1B2, POLD1, ZBTB45, RPL7, RSBN1L, GAPDH, NPM1, SSBP3, FBXL13, YEATS2, EXOC3L4, EXOC6, MED18, USF1, SLC1A2, SREK1, SCRIB, CIC, PNKP, SEPTIN14, NAT9, SASS6, YLPM1, PABPN1, MLLT1, MSH3, KRT35, RNF169, NFRKB, HSPA1A, CTNND1, PCGF1, TTF1, TBP, PAF1, VPS52, MCM7, CDK19, EMG1, HSPA2, YAP1, APOBEC3C, HIF1A, VPS4B, RMI2, SEPTIN8, GTF2H2C, SMARCC1, RBM14, KRT10, SMAP1, KRT19, KIF14, IRX5, ZNF639, SNRNP70, NUP107, KRT8, NECAP2, NACC1, SLTM, RPL11, MAD2L1, RPL29, INO80D, NELFA, SLC25A31, WAPL, INTS15, CPVL, PCBP3, ZC3H11A, BUD23, U2AF1, RFC1, NCAPG, USP22, CAPZA1, GMEB1, XRCC5, MED26, MBD6, H2BC5, RBM17, RAVER1, PC, CDC20, H4C1, ETV6, AFF1, GTPBP2, APOBEC3B, SMU1, NDUFAF7, HNRNPA0, KLF12, FOXL2, MED19, CLU, ZNF142, KIF16B, RPL19, HNRNPU, KAT2B, EDF1, H3C10, LMNB2, DDX42, HES7, PRKDC, RNGTT, ISY1, DSCC1, SHC1, MLST8, DDX20, PRPF4, ZNF653, PIAS3, TARBP1, HOXA5, SSRP1, HHEX, ASXL2, CIZ1, PAXIP1, TUBB3, LCK, SMARCE1, NOP58, RBMXL1, TAF11, CBLL1, TADA2B, OTX2, CHEK1, PIAS4, APOBEC3D, SRBD1, MED29, TIMELESS, HMGB1, RRP1, DHX15, MYPN, SRSF5, TPI1, SUPT16H, SUPT5H, BAZ1A, XPA, ARCN1, NR2C2, NCOR2, ASB3, TSHZ2, RIF1, DDB1, SHCBP1, HCFC2, CHD8, FAAP100, CLIC1, MEIS1, NCOR1, CREM, EXOC2, BRMS1L, ANXA2, ATP6V1D, LYAR, ZNF282, SARNP, DDX19B, RXRB, ELL2, RAD23B, ZNF219, CBX5, MTF1, SIN3B, POLR2E, MNT, ALDOA, AAR2, CHAMP1, RUFY1, IPO5, KCTD1, WDR77, SCAF4, POLR1C, LOC400499, SETD2, ZCCHC8, CHMP2A, USP39, EHMT2, ZBTB9, HSPB1, ISL2, RUVBL1, EIF4A3, SUPT7L, BABAM1, AFG2B, SUMO2, CLTB, U2AF2, NEK1, NRF1, TOP2A, ZWINT, OXSR1, COPB1, HOXC11, SART3, INTS7, RPS4X, MYBL2, NOS2, ASH2L, AKAP10, RFC2, HIRA, PNN, TFDP3, CDK18, CTBP1, CEBPB, CCNT1, NR1H2, MDC1, TCF7L2, HIVEP1, INTS13, HIP1R, MAGED2, EIF5B, RFX5, HNRNPH2, FOXP2, GRWD1, GEMIN5, ACTN4, EME1, RCOR3, TCERG1, RFXAP, NSUN5, TNPO1, KIFC1, SNRPB2, ELF2, NFIL3, RB1, ZNF362, FLG2, PRR12, LMNB1, FUBP1, PRCC, CCAR1, CXXC1, RPA3, ACTR8, POLR2G, ZBTB24, SETD1A, HROB, POLR1A, FANCF, HMGXB4, RPL5, CNOT8, UTP4, TMCO1, COASY, BICRAL, RANGAP1, PCDH15, ANKHD1-EIF4EBP3, RPA2, TUBA3D, TNS3, EEF1D, WAC, RRP12, SPAG5, TFAP4, SF3A3, LRWD1, NFYC, KRT2, GANAB, AP1G1, SAMD8, SERPINB8, RPA1, VAV3, YTHDF3, PMS2, TFEB, ZC3H18, MYPOP, SAFB, TUBG2, YTHDF1, CAPRIN1, RCN1, TEAD3, CACNB2, TRAP1, GTF2IRD1, RGPD4, SIX4, PRDX6, TCF20, WRNIP1, HOMEZ, KIF11, CMSS1, SRP68, HSDL2, DAZAP1, KIF18A, ZNF213, AP5Z1, BRD2, TOP3A, DYNC1H1, KIF2C, SEPHS1, YBX1, TUBB4B, POU2F1, VPS4A, ANXA7, BRD8, GLYR1, MECP2, GPI, SEPTIN7, MYBL1, HNRNPK, ZBTB48, ZNF652, NF1, TOP2B, PRPF19, ZBTB21, KRT79, UCHL5, DNMT1, OGT, KRT77, NR2F2, PITX2, CARMIL1, UNC5C, STIP1, MSL3, NSD2, ZNF75A, ESYT1, ORC1, NFKB1, DHX8, KRT1, MED27, NPR1, ACTA1, WDR36, FBXO11, STAG1, TUBB2B, OTX1, DEPDC7, SPTBN1, ETS2, PIAS2, CHD3, RAD51AP1, TAF1C, MED12, NFIX, SF3B4, ZBTB40, TLE3, CUL4A, PRKAA1, WRN, SBNO2, TRIM33, PKP3, BRIX1, DOCK8, YY1AP1, DNM2, H3C6, PIGR, EEF2, INTS10, H4C16, PAGR1, PSMD3, CILK1, DDX55, PPP2R1B, PKM, SAMHD1, DRG1, CDYL2, OR1L3, TCP1, ACTB, SRP72, OCM2, SP3, DVL3, CLASP1, H3-5, NKRF, PLCZ1, EZR, POLR2A, NOB1, COQ6, FOXM1, SMARCB1, CHD6, KCNH1, EEF1A2, CDC5L, KCNA5, RBM4, TFIP11, AIP, E4F1, HSP90AA1, FOXJ3, CACYBP, GTF2I, MAML1, ANKRD36, HNRNPF, HTATSF1, TFDP1, ETV3, PATL1, SCYL2, WWC1, PRSS1, KPNB1, ARID3A, BUB3, PLRG1, MSN, MAT2A, APEX1, GPS2, IPO4, COPG1, FANCL, EIF3B, TJP1, ZKSCAN8, CXXC5, JUND, TOP1, YTHDF2, INTS14, ATF1, CCZ1B, PUM1, GATAD1, LOC102724594, TAF4, NOL9, KRT16, DIS3, PREX1, CUL2, KRT84, SMAD3, HOXC13, SMARCA4, AHRR, GNB2, TRIM24, TCEA1, CIRBP, RPS6KB2, POLR3A, NFAT5, KAT7, BEND3, SEC24B, GRB7, NUSAP1, GABPA, APOB, VPS53, H4C2, PKN3, ATXN7L3, SYF2, INTS12, FEN1, PCBP4, CDK11A, UCK2, MEPCE, RCC1, MAP2K2, PABPC1L, PLK1, ALDH1A1, CPSF1, POU3F2, NOP56, NAP1L1, ELF3, CCNH, PZP, RBMX, PHF2, EP300, PPP1CB, CBX4, KAT2A, H2AC11, INO80C, ZSCAN29, RUVBL2, PAXBP1, MYO5B, TTF2, CRTC3, PSMC5, HNRNPLL, CMAS, LYN, HUWE1, H4C9, CAMSAP2, ZNF740, KHNYN, KDM2A, ACTL6A, YES1, RIC8A, ILK, HSPA1B, TERF2IP, VEZF1, DDX19A, POLR2C, FANCM, UTP15, WDR82, H4C12, NOP9, GIN1, BCL6, HLTF, PLEKHH2, MIB1, SEPTIN6, RBM15, WDR33, FKBP15, ARNT, PLA2G4B, SCN4B, HNRNPAB, ZC3H12C, DPF2, MEF2A, FUS, H4C3, MEAF6, KAT8, FRY, DVL2, PSME3, GFAP, H2BC9, ZNF277, PPIL4, H3C11, NFIC, TBL1XR1, NHEJ1, SRSF12, GTF2F2, RFX7, POLDIP3, FOS, CARD6, CCAR2, APTX, NCF4, SMPDL3A, FOXC2, ANXA1, GTF2H2C_2, ESR1, AKAP9, SSBP4, PAX9, CABIN1, BMAL1, ARID3B, CCT7, RIN1, CSTF2T, SKI, TADA1, VPS72, EEF1A1, SETX, YY2, HEATR6, CLP1, ADAR, MCM4, SP2, KPNA6, ERF, EXOSC7, RPS3A, H2BC14, MAD1L1, ZBTB17, JRKL, UBC, PCNX1, SRP54, VGLL3, PHF8, HCK, PDE3A, CHTOP, SPATS2L, H2BC21, PAX6, PRPF31, SKP2, CREB1, NELFB, PBRM1, TIAL1, H3C8, LUC7L2, GTPBP1, ACTC1, SH3GL2, ZFP91, CHD1, UBN1, MARK2, ADAMTS4, PGR, STAG2, RBM39, CAD, FOXP1, XPC, TGIF1, TFAM, GOT2, TBX3, KNSTRN, GTF3C1, CSTF3, HNRNPC, WBP11, GOLGA1, PABPC4, FIRRM, MED13, SEC14L1, TFAP2A, C12orf43, ING1, PNO1, PKN2, TEKT5, KLF4, GCNT4, TERF2, NR4A3, DSG1, FOXO1, HNRNPA1, GNL2, HNRNPM, HTT, ZFHX3, DNAJB6, PCM1, ARHGEF40, MAK, EIF4A1, TLK2, KRT15, DDX3Y, KPNA2, TAF6, INO80B, H3C7, SF3B3, MCM8, IGBP1, RPL18, SMARCD1, XRCC4, PCGF6, PSMA6, SAP30, SGF29, PPP2R1A, METTL14, H2BC15, RBFOX2, UBB, ZNF512B, EFTUD2, PRRX2, LIG3, CASZ1, TEAD1, RBBP7, ZMYM1, H1-2, ARHGEF2, RAN, TIGIT, TADA3, MED24, BRAT1, GCC2, H1-10, KTI12, CHD5, INTS5, RPS6, ZSCAN26, LARP7, RNF20, GATAD2A, H3C1, PRRX1, UBAP2L, CPSF7, YY1, EXOC4, WDR5, BCL9L, CDO1, H2AC20, HAUS8, SMC3, NCAPD3, SBSN, DIDO1, FIZ1, ACTN1, EMILIN1, RBM15B, DHX36, MED17, RFX1, TAF1, FANCE, SNAI1, BCOR, RPAP2, CELSR3, SYDE1, PKP2, ARHGAP44, JUP, ZEB1, PSMA5, SFMBT1, KRT78, STRBP, MED20, KDM2B, NUP93, ELK4, ZNF395, POLR1E, AIFM2, ERCC6, AHDC1, ACTG1, H2BC17, TAF2, RAE1, ZC3HC1, DNAJC18, ACLY, TRIM28, KLF3, COPE, VPS35, WWTR1, MEN1, SYMPK, PATZ1, ZFAT, PELP1, NCBP1, RBMS1, SKIC8, ATP5MF-PTCD1, MTHFD1, SIN3A, LMO7, MED8, ZNF384, VPS51, FIGNL1, TUBB, ZNF770, PFKP, ZNF146

Column: 41388_2018_284_MOESM1_ESM.docx-3-mRNA_Assayed
Caption: Since Y537S, D538G, and ESR1-YAP1 ERα (Fig. 1a) promote E**2**  Supplementary Information clean
Genes (11): KMT2D, PDZK1, CCND1, GAPDH, EGR3, AREG, CTSD, MYC, PGR, ESR1, XBP1
